Source: Rummagene, which extracts columns of genes from supplementary tables. Genes are given as human symbols even where the study used another organism, and not in the table's order.

Genes (961): AKT1, TBC1D9B, SNAP25, PSMD2, CRKL, UBE3B, MRPS16, HACD3, PXN, PRUNE1, DUSP22, TM9SF3, NPDC1, FGFR4, MELK, FASTKD5, ARHGEF12, DYRK3, PLA2G15, CDK7, ALDOC, IL13RA1, NOLC1, CAT, NVL, MYC, SLC25A14, MTERF3, TXNL4B, GMNN, ANXA7, LGMN, TJP1, ABHD6, BMP4, KIF5C, FAH, SENP6, PSIP1, CHERP, TWF2, KIAA0753, MAPK13, BAG3, PLK1, SMC3, RNMT, RHOA, SPAG7, KIF14, SNX13, WDTC1, IL4R, CXCL2, MACF1, SPP1, CLTC, TRAPPC3, CNDP2, CCDC86, KDM5A, FOXO4, HOOK2, CD320, KAT6A, TXLNA, MRPS2, TMEM109, DMTF1, INSIG1, RAE1, SYPL1, SLC35F2, PGM1, FOS, PWP1, MAMLD1, LAMA3, HK1, C5, GRWD1, DCUN1D4, ARHGAP1, GATA2, TIMELESS, TIPARP, UBE2C, EML3, EZH2, TOP2A, RBKS, TGFB3, ANO10, RXYLT1, HADH, GRB10, BCL7B, CBR3, WIPF2, PECR, PIK3R4, TM9SF2, PRR7, STIMATE, SATB1, CRYZ, IKZF1, HEBP1, CDC25B, VAV3, MBNL1, FPGS, WDR7, UBE2L6, CAMSAP2, ELAVL1, CNOT4, EVL, MSRA, IGF2BP2, MAP2K5, NISCH, PTPN6, CYTH1, PSMG1, TESK1, RFC5, GET1, GFPT1, GNPDA1, GTF2E2, GARRE1, CD40, VGLL4, PROS1, NCK1, PIK3C2B, ICAM1, ADRB2, PPARG, XPNPEP1, IFRD2, SPRED2, SHC1, LYRM1, ECH1, TPD52L2, GOLT1B, FGFR2, ITGB1BP1, FOXJ3, WASHC4, GNAI1, KIF20A, PTPRC, TRAP1, DPH2, WFS1, CDK1, LSM6, TIMP2, CDK19, TPM1, CTSL, STAT3, HSPA8, DLD, GNB5, DNM1, HPRT1, MINDY1, GABPB1, ATF5, PRSS23, GATA3, PSMB8, BRCA1, SOCS2, NUDT9, PDS5A, KDM5B, FYN, NET1, APPBP2, PNP, GLOD4, RAD51C, RHEB, EPB41L2, CASP10, DHX29, ETS1, KIT, PPP2R5E, CDC25A, PLS1, MMP2, MRPL19, WASHC5, ME2, USP6NL, NNT, PIP4K2B, DSG2, EDN1, TNIP1, ELP1, NUP133, NR2F6, CETN3, IGF1R, RPA2, IDE, HDAC2, DNMT1, FAT1, BIRC2, CDC45, CDKN1A, COQ8A, HIF1A, NUCB2, SLC37A4, ZNF274, VPS28, PARP2, YME1L1, MAN2B1, CASP3, TRIB3, ST7, SNX7, ITGAE, SPAG4, DHDDS, CEBPA, TRIM2, ACBD3, XPO7, IQGAP1, CEBPZ, PSMD10, ABHD4, PACSIN3, TFAP2A, SESN1, ARID4B, FDFT1, CLTB, SKIC8, RPN1, CDC42, TERT, RPS6KA1, FHL2, LAGE3, UGDH, ARL4C, SLC25A13, CTTN, FAIM, LBR, STK10, LIG1, CD44, MAPKAPK3, EGFR, IFNAR1, ZNF395, OXSR1, ARHGEF2, BZW2, NFKB2, ARPP19, DNMT3A, PSME2, CHEK1, P4HTM, PIK3CA, G3BP1, DDIT4, ZBTB35, TRAK2, ZNF318, NUDCD3, SYK, TSEN2, HERC6, SMARCA4, PCCB, SKP1, CHMP4A, CIAO3, TSPAN6, VPS72, AGL, MAP4K4, ZW10, KTN1, MYO10, EBNA1BP2, UBE2J1, SNX6, PLSCR3, HOMER2, SIRT3, CENPE, RPP38, MBNL2, NENF, SNCA, RBM15B, MLEC, CD58, HOXA10, RALB, CBLB, NOTCH1, HMG20B, PCBD1, DYNLT3, CLIC4, CDKN2A, HSD17B11, SCP2, NIPSNAP1, EXOSC4, OXCT1, CPSF4, FBXO21, CSNK1E, AKAP8L, TCTA, DNAJB1, HAT1, ZNF586, RFC2, ERBB2, MAPK9, CASP2, MCOLN1, LOXL1, SORBS3, VDAC1, NUSAP1, C2CD2, SSBP2, CHEK2, DIPK1A, CERK, CALM3, SFN, NPC1, RPL39L, FBXL12, UBR7, CHIC2, CDK5R1, BDH1, TP53BP1, NIT1, TCEA2, FOXO3, BAMBI, PIH1D1, PLA2G4A, CCND3, TIMM22, USP22, CSK, MALT1, CCDC92, POP4, HERPUD1, LRPAP1, IPO13, PRCP, RRP12, BUB1B, CCND1, CXCR4, SLC1A4, H2BC21, PARP1, PFKL, SLC11A2, RAB27A, BHLHE40, POLD4, ATP11B, GADD45B, CHMP6, SYNGR3, SMARCD2, C2CD5, RBM6, NR3C1, TIMM17B, RRS1, SCCPDH, USP1, RAB11FIP2, SPTAN1, SPEN, MLLT11, ATG3, MYLK, SMC1A, SOX2, FBXO7, STMN1, ELOVL6, RAD9A, NCAPD2, CARMIL1, KDELR2, PLP2, PPP1R13B, MEST, TEX10, CTNND1, TBPL1, POLG2, RRP8, BTK, CCNF, TUBB6, ADGRG1, GLRX, AKR7A2, H2AZ2, ACLY, TCEAL4, RPA1, EED, MUC1, TP53, PDGFA, MVP, CRTAP, BECN1, SRC, PIGB, NOS3, USP7, DNAJB6, ERBB3, PGAM1, MEF2C, PRAF2, TMCO1, DNAJC15, SHB, ATP6V0B, FEZ2, MYCBP, ADH5, INPP1, GHR, SPR, NUP88, ADO, APOE, YTHDF1, TMED10, TSKU, MAPKAPK5, SYNE2, SQSTM1, CIAPIN1, DECR1, DDB2, JMJD6, PRKCQ, P4HA2, TBX2, UBE3C, MAT2A, COG2, ADAT1, BPHL, TCERG1, LPAR2, ASCC3, PCNA, C2CD2L, ISOC1, PSMD4, RRAGA, SACM1L, DNAJA3, CSNK1A1, EXT1, PLOD3, ZDHHC6, FAS, NCOA3, CHN1, SUV39H1, SCAND1, PHKA1, FOSL1, PTPRF, CEP57, DHRS7, ARNT2, PAN2, ATP2C1, FKBP14, HES1, FAM20B, FIS1, PIK3R3, PPP2R3C, PHKG2, ATMIN, GALE, ABL1, MCM3, BNIP3L, RUVBL1, ABCB6, STUB1, PPIC, ACAA1, SQOR, CISD1, PYCR1, MYBL2, FBXO11, CEMIP2, CYB561, CANT1, NRAS, THAP11, TCTN1, CCNB1, TBP, GSTM2, PDHX, NOSIP, PHGDH, MAP7, ENOPH1, KLHDC2, TRAM2, DRAP1, CTSD, CCDC85B, EPRS1, TGFBR2, ZMIZ1, TERF2IP, POLR1C, HDAC6, ITGB5, ZFP36, TOMM34, NFKBIA, STAT1, PLEKHM1, ECD, MSH6, TSPAN3, PRPF4, PTPN1, PSMB10, SLC5A6, ACAT2, DFFA, EIF4EBP1, PAX8, CBR1, PEX11A, PTK2, PKIG, RRP1B, AARS1, BID, NFE2L2, AURKA, RPA3, RFNG, ANKRD10, PTK2B, GNA15, BIRC5, GNA11, LSR, RAC2, NOL3, USP14, NFIL3, ZNF589, TARBP1, DUSP3, ADAM10, PPIE, YKT6, MAP3K4, POLB, LGALS8, SMNDC1, SUPV3L1, GTF2A2, TSC22D3, GRN, CRK, HS2ST1, RTN2, TCFL5, MTF2, PUF60, TLR4, HEATR1, GLI2, RB1, TIAM1, ID2, DUSP14, PCMT1, NFKBIE, TXNDC9, KDM3A, HLA-DRA, VAT1, MMP1, ATF6, DAG1, RAI14, GTPBP8, TFDP1, DNAJB2, HLA-DMA, CASP7, PTGS2, UTP14A, PTPRK, DMAC2L, PXMP2, ST3GAL5, NGRN, TXNRD1, DUSP11, LRP10, PLCB3, HMGCR, CDH3, TBC1D31, AURKB, RPS5, TES, STXBP2, ITFG1, GAA, CDKN1B, JUN, NFATC4, SPDEF, PRR15L, CASK, NR1H2, AMDHD2, PPP2R5A, NUP85, STAT5B, XBP1, PRKX, GFUS, HSPD1, CCNA2, DENND2D, CCNH, ADI1, ASAH1, BAD, NPEPL1, SMARCC1, RAP1GAP, HTATSF1, IGHMBP2, CDK6, NCK2, PLEKHJ1, DDX42, E2F2, PYGL, TBXA2R, COL4A1, CIRBP, ACOT9, VAPB, CREB1, ACD, ICAM3, S100A13, ELAC2, PRKCD, MAPK1IP1L, UBE2A, S100A4, STX4, PPOX, TLK2, SCRN1, CDK2, SLC35A1, MTFR1, REEP5, BLVRA, FCHO1, ALDH7A1, IARS2, BACE2, MTHFD2, CAPN1, AXIN1, TRAPPC6A, GADD45A, RGS2, HSD17B10, CRELD2, TP53BP2, CNPY3, EDEM1, RAB31, EPHA3, LYPLA1, SLC27A3, COPS7A, GPER1, HSPA1A, INPP4B, RALGDS, ATF1, SNX11, WASF3, SH3BP5, TLCD3A, KCNK1, TNFRSF21, SDHB, COPB2, ENOSF1, TOMM70, EIF5, HTRA1, EFCAB14, PAICS, UFM1, PAK1, CLSTN1, RPIA, PSME1, SOX4, AKAP8, POLR2I, CSNK2A2, CTNNAL1, KLHL21, ICMT, CDK4, NUP93, PAK4, PAFAH1B1, LIPA, HSPA4, TIMM9, MPC2, MYCBP2, ERO1A, TLE1, NMT1, CALU, KIF2C, HMGA2, PGRMC1, TOPBP1, SERPINE1, NPRL2, CFLAR, SUZ12, MOK, STAP2, POLE2, CASC3, IER3, MTA1, COG7, PDLIM1, IKBKB, PIK3C3, MICALL1, RELB, KLHL9, SGCB, CORO1A, PSMF1, COASY, CREG1, BLTP2, NFATC3, METRN, SLC75A1, TSPAN4, PAK6, PSMD9, MYL9, POLR2K, STK25, PTPN12, GNAI2, EGR1, TRIB1, DERA, LPGAT1, INTS3, PMAIP1, CLPX, BAX, RNH1, KHDC4, PIN1, DAXX, PRKAG2, TICAM1, CAB39, EGF, COL1A1, FKBP4, MBOAT7, MPZL1, KCTD5, LAP3, ORC1, ALDOA, HMOX1, IGFBP3, CAST, SLC35A3, HYOU1, TENT4A, PAFAH1B3, CCL2, BLCAP, SKIC2, TRIM13, NRIP1, DDX10, FRS2, CDCA4, JADE2, PAF1, EPN2, FSD1, PCK2, PRKACA, TMEM50A, MBTPS1, DFFB, ZNF451, PSRC1, CHAC1, NSDHL, DNTTIP2, CEBPD, ABCC5, CCNB2, PLSCR1, ILK, PNKP, TMEM97, PRKCH, IL1B, FZD1, PDIA5, FUT1, GDPD5, SLC35B1, CPNE3, RAB4A, CYCS, RFX5, HSPB1, RALA, HDGFL3, LYN, EBP, MNAT1, LRRC41, ATP6V1D, SMAD3, CSRP1, HOXA5, RAB21, DCTD, DUSP4, DDR1, MKNK1, KEAP1, ARID5B, MAST2, FZD7, EAPP, ATP1B1, PMM2, EIF4G1, STXBP1, CCNE2, NUP62, BNIP3, TATDN2, CCNA1, NT5DC2, RBM34, COG4, BCL2, ST6GALNAC2, KIFBP, APP, ABCF1, CCP110, KAT6B, SMC4, SPTLC2, ALAS1, APBB2, GPATCH8, PHKB, LSM5, ETV1, GFOD1, UBQLN2, SCARB1, DNM1L, IKBKE, GPC1, MCUR1, ABCF3, CGRRF1, EPHB2, GSTZ1, ARFIP2, ZMYM2, IGF2R, NFKBIB, RASA1, SLC25A46, GRB7, BLMH, STAMBP, PCM1, PPARD, MAPKAPK2, TOR1A, SLC2A6, SCYL3, SLC25A4, DUSP6, RSU1, DCK
Column: pone.0120295.s001.xlsx-20130405_TRIB1_LFC_HepG2_6h_sel-pr_gene_symbol; pone.0120295.s001.xlsx-20130412_TRIB1_LFC_HepG2_24h_se-pr_gene_symbol
Caption: L1000 data.(XLSX)  Click here for additional data file

Paper: PMC4374785
